Paper: PMC7110904
Source: Rummagene, which extracts columns of genes from supplementary tables. Genes are given as human symbols even where the study used another organism, and not in the table's order.

Column: 13023_2020_Article_1361.nxml--Gene
Caption: damaging by PolyPhen-2 prediction and were identified in 70% (7/10) individuals (Tables 3 and **4**)  Example of prediction tools used for assessment of pathogenicity of identified rare variantsAXIN2FZR1TGFAMKKSPTCH1KDM6AHOXB1COL3A1GLI3SMORECQL4TCOF1CDH1NSD1EVC2PITX2EVCTBX3MSX2SEMA3FFLNBKMT2DSATB2OFD1
Genes (24): AXIN2, CDH1, COL3A1, EVC, EVC2, FLNB, FZR1, GLI3, HOXB1, KDM6A, KMT2D, MKKS, MSX2, NSD1, OFD1, PITX2, PTCH1, RECQL4, SATB2, SEMA3F, SMO, TBX3, TCOF1, TGFA

Column: 13023_2020_1361_MOESM2_ESM.docx-0-Gene_name
Caption: of genes involved in tooth development in animal models [8, 38, 39] (Supplementary Table **2**)  Additional file 2: Table S2. Genes involved in tooth development that were evaluated
Genes (103): ADAMTS2, ANTXR1, AXIN2, BCOR, BMP2, BMP4, BMP7, BMPR1A, BSG, CDH1, CHUK, COL1A1, COL1A2, COL3A1, CREBBP, DKK1, DKK2, DLX1, DLX2, DSPP, EDA, EDAR, EDARADD, EVC, EVC2, EYA1, FGF10, FGF20, FGF3, FGF4, FGF8, FGF9, FGFR1, FGFR2, FGFR3, FLNB, FOXC1, FOXI3, FST, FZR1, GAS1, GJA1, GLI1, GLI2, GLI3, GRHL2, HOXB1, IKBKG, IRF6, JAG1, KDM6A, KISS1R, KMT2D, LEF1, LGR5, LHX6, LHX8, MKKS, MSX1, MSX2, NECTIN1, NECTIN3, NSD1, OFD1, OSR2, PAX9, PHGDH, PITX2, PORCN, PRDX2, PRRX2, PTCH1, RECQL4, RPS6KA3, RUNX2, SATB2, SEMA3F, SHH, SLC26A2, SMAD2, SMAD4, SMO, SMOX, SNAI1, SOSTDC1, SP3, SP6, SPRY2, SPRY4, TBX1, TBX2, TBX22, TBX3, TCOF1, TFAP2B, TGFA, TGFB3, TP63, TWIST1, UBR1, WNT10A, WNT10B, WNT5A
